Paper: PMC4196175
Source: Rummagene, which extracts columns of genes from supplementary tables. Genes are given as human symbols even where the study used another organism, and not in the table's order.

Column: oncotarget-05-6947.pdf-0-Symbol
Genes (24): MARCO, TSG101, HTR1B, SAC3D1, TPSD1, AURKAIP1, UBE2D2, MPPED1, GSTA3, ANTKMT, IGBP1, MRPL17, NDUFA13, TMED1, NTHL1, TMEM160, RPS28, PFDN2, FCN1, CBLN1, KCNJ12, LLPH, BIRC5, CEND1

Column: oncotarget-05-6947.pdf-4-RBFOX3
Genes (8): RAX2, COMTD1, TIMMDC1, LRRC45, LGALS7, C2CD4B, SLC71A1, LCN12

Column: oncotarget-05-6947.pdf-5-Symbol
Genes (21): DDT, ANKZF1, INSIG2, ARLN, SEC61G, KDM3A, PYCR3, H1-2, BNIP3L, H4C1, KPNB1, DDIT4, P4HA1, P4HA2, RBX1, TMEM258, ISCA1, PFKFB4, RPS28, ALDOA, RPLP2

Column: oncotarget-05-6947.pdf-7-ANP32D
Genes (36): PGK1, HCFC1R1, FAM162A, PHPT1, RNASEH1, ANP32A, KCTD11, H2AC4, UTP20, NDRG1, RRP15, PNRC1, PPFIA4, MRPL19, GPATCH4, RPS13, AIDA, PFKFB3, PSME3, PTPRCAP, H4C2, MXI1, PRMT3, ACAP1, ANKRD37, MRPL3, VEGFA, SSNA1, WSB1, RPS2, H4C3, CLK3, NDUFAF2, TIMM23, MAP1LC3B, CMSS1

Column: oncotarget-05-6947.pdf-9-HIST1H2AC
Genes (30): PNPT1, CCNG2, H3C2, DDIT3, PDK1, EBNA1BP2, KLHDC10, UBTF, CEP83, KRTAP10-12, PGAM1, PSMD7, MAD1L1, CHD1, TNFSF8, PSMC3, RPL39, DIPK2A, GPI, AK4, ATF4, POFUT4, TAGAP, WBP1, PPP2R5B, TMEM88, HINT1, HTR5A, MAP1LC3B2, NDUFA1

Column: oncotarget-05-6947.nxml--Symbol
Caption: large diversity of tissues (Suppl. Table 1) were submitted to cycling hypoxia (CycHyp) for **2**  Gene list of the ContHyp signatureC11orf10KDM3ARPS28SEC61GANKZF1ALDOAP4HA1C4orf3HIST1H4ADDTINSIG2RPLP2PFKFB4BNIP3LP4HA2ISCA1KPNB1DDIT4RBX1HIST1H1CPYCRLANP32DANKRD37PNRC1GPATCH4PPFIA4ANP32CNDUFAF2RPS2CLK3RPS13ANP32AVEGFAACAP1PHPT1PGK1PRMT3MXI1MAP1LC3BKCTD11RRP15PTPRCAPHIST1H4BHIST1H4CC3orf26RNASEH1WSB1AIDAHIST1H2ABSSNA1UTP20TIMM23NDRG1PFKFB3FAM162AMRPL19MRPL3RPPH1PSME3HCFC1R1HIST1H2ACPSMD7EBNA1BP2HINT1PGAM1PSMC3DDIT3FUT11TNFSF8CCDC41KLHDC10CCNG2RPL39HTR5APNPT1UBTFKRTAP10-12PPP2R5BSNORA68GPITAGAPTMEM88AK4MAD1L1HIST1H3BC3orf58CHD1NDUFA1PDK1WBP1POU5F1P3MAP1LC3B2ATF4
Genes (89): DDIT4, RRP15, PSMD7, H3C2, NDUFAF2, HTR5A, RPS2, AK4, WSB1, UTP20, PSME3, H2AC4, H2AC6, DDIT3, CLK3, RPS13, PGAM1, RPS28, CHD1, PTPRCAP, DIPK2A, P4HA1, H4C2, TAGAP, CMSS1, PDK1, PGK1, UBTF, MAP1LC3B, ANKZF1, PPFIA4, ANP32D, RPLP2, PRMT3, KLHDC10, NDRG1, PHPT1, TNFSF8, ANKRD37, PNRC1, TMEM88, PSMC3, KDM3A, DDT, GPI, EBNA1BP2, KPNB1, H1-2, KRTAP10-12, PYCR3, TMEM258, MXI1, H4C3, HCFC1R1, CCNG2, BNIP3L, MRPL19, RNASEH1, MRPL3, AIDA, PNPT1, CEP83, GPATCH4, ALDOA, ISCA1, MAD1L1, TIMM23, PPP2R5B, H4C1, POFUT4, VEGFA, PFKFB4, FAM162A, SSNA1, ANP32A, P4HA2, ATF4, RBX1, PFKFB3, RPL39, NDUFA1, ARLN, SEC61G, HINT1, KCTD11, MAP1LC3B2, WBP1, INSIG2, ACAP1
